Paper: PMC12603059
Gene lists read by software from the paper's tables and supplementary files (Rummagene). Names were converted to human gene symbols, whatever the organism studied; row order is not kept.

Column: 41598_2025_Article_23036.nxml-Table_1-Number
Genes (10): CDKN2D EXOSC1 EXOSC10 EXOSC2 EXOSC6 EXOSC8 EXOSC9 MRPL28 TCEAL1 TPPP3
